Gene lists read by software from the paper's tables and supplementary files (Rummagene). Names were converted to human gene symbols, whatever the organism studied; row order is not kept.

Genes (21): POTEB HSD17B6 TDRD1 MSMB NECTIN4 TBX1 CHRNA2 HMGCS2 CEACAM5 ATRX ALOX15B POTEB2 SURF2 KLK2 ANPEP STEAP2 ECHDC3 STEAP1 OLFM4 DLL3 POTEE
Column: v1.xml-Table_3-Genes

Paper: PMC13653217
